Paper: PMC12647462
Gene lists read by software from the paper's tables and supplementary files (Rummagene). Names were converted to human gene symbols, whatever the organism studied; row order is not kept.

Column: 18_2025_Article_5925.nxml-Table_1-Genes
Genes (5): TXNIP, AR, GSDMD, IL18, NLRP3
